Paper: PMC8144713
Source: Rummagene, which extracts columns of genes from supplementary tables. Genes are given as human symbols even where the study used another organism, and not in the table's order.

Column: Table_2.docx-0-Correlation_coefficients_of_10_hub_genes_and_lipid_metabolism_markers; fgene-12-650213.nxml--Top_10_in_network_string_interactions_tsv_MCC_top10_ranked_by_MCC_method
Caption: Correlation coefficients of 10 hub genes and lipid metabolism markers  Click here for additional data file
Genes (10): CCL18, CCL19, CCL8, CXCL13, CXCL16, CXCL5, CXCL8, MMP9, PPBP, VCAM1

Column: Table_2.docx-0-Correlation_coefficients_of_10_hub_genes_and_lipid_metabolism_markers_1
Caption: Correlation coefficients of 10 hub genes and lipid metabolism markers  Click here for additional data file
Genes (14): CAT, CCL18, CCL19, CCL8, CXCL13, CXCL16, CXCL5, CXCL8, FAS, HMGCR, LPL, MMP9, PPBP, VCAM1
